Gene lists read by software from the paper's tables and supplementary files (Rummagene). Names were converted to human gene symbols, whatever the organism studied; row order is not kept.

Genes (33): GNA11, GNA12, GNA13, GNA14, GNA15, GNAI1, GNAI2, GNAI3, GNAL, GNAO1, GNAQ, GNAS, GNAT1, GNAT2, GNAT3, GNAZ, GNB1, GNB2, GNB3, GNB4, GNB5, GNG10, GNG11, GNG12, GNG13, GNG2, GNG3, GNG4, GNG5, GNG7, GNG8, GNGT1, GNGT2
Column: pone.0270965.s007.xlsx-H_Sapiens-Unnamed_1
Caption: **S5 File**  (XLSX)  Click here for additional data file

Genes (6): TLR10, TLR2, TLR3, TLR4, TLR7, TLR8
Column: pone.0270965.s008.xlsx-Frog_TLRs-Unnamed_13
Caption: **S6 File**  (XLSX)  Click here for additional data file

Genes (10): TLR1, TLR10, TLR2, TLR3, TLR4, TLR5, TLR6, TLR7, TLR8, TLR9
Column: pone.0270965.s009.xlsx-Master_Sheet-Human_TLRs; pone.0270965.s009.xlsx-Master_Sheet-Xenopus_laevis
Caption: **S7 File**  (XLSX)  Click here for additional data file

Genes (9): TLR1, TLR10, TLR3, TLR4, TLR5, TLR6, TLR7, TLR8, TLR9
Column: pone.0270965.s009.xlsx-Master_Sheet-Chicken
Caption: **S7 File**  (XLSX)  Click here for additional data file

Genes (8): TLR1, TLR2, TLR3, TLR4, TLR6, TLR7, TLR8, TLR9
Column: pone.0270965.s009.xlsx-Master_Sheet-Drosophilla
Caption: **S7 File**  (XLSX)  Click here for additional data file

Paper: PMC9897584
